Paper: PMC11093956
Gene lists read by software from the paper's tables and supplementary files (Rummagene). Names were converted to human gene symbols, whatever the organism studied; row order is not kept.

Column: 12672_2024_Article_1032.nxml-Table_2-Antibody; 12672_2024_Article_1032.nxml-Table_3-Name
Genes (9): FADS2, PHKG2, PANX1, HSF1, GAPDH, CDKN1A, VDAC2, GLS2, ACSL3

Column: 12672_2024_1032_MOESM2_ESM.docx-0-GeneID; 12672_2024_1032_MOESM2_ESM.docx-0-GeneName; 12672_2024_1032_MOESM2_ESM.docx-1-GeneID; 12672_2024_1032_MOESM2_ESM.docx-1-GeneName
Genes (138): TMBIM4, CDO1, GPX4, SCD, TFR2, TAFAZZIN, HSF1, PEBP1, MAPK1, FADS2, CARS1, MAPK8, BAP1, VDAC2, GOT1, ALOX15B, ALOXE3, TLR4, TGFBR1, MUC1, NCOA4, NFE2L2, HSPA5, ATF3, DPP4, SLC1A5, CISD2, MTDH, PRKAA2, ELAVL1, PRDX6, HILPDA, BRD4, MTOR, MT1G, ALOX15, ATG13, CISD1, AKR1C1, HSPB1, ATG5, SLC3A2, GLS2, PRKAA1, SRC, SCP2, SLC40A1, IDH1, KEAP1, ULK1, NQO1, MAPK9, NOX4, BID, PIK3CA, SLC38A1, ALOX5, IFNG, ULK2, TP63, TNFAIP3, ATM, ALOX12, GCLC, BECN1, CD44, TP53, ANO6, CS, ATG3, HIF1A, MAPK14, TFRC, EGFR, EMC2, EPAS1, G6PD, PGD, FTH1, HMGB1, RB1, NF2, ACVR1B, HMOX1, AIFM2, LPIN1, SAT1, MIOX, ZFP36, ISCU, BACH1, HELLS, EGLN2, CHMP6, ATG7, ALOX12B, RPL8, GCH1, AKR1C3, ACSL3, ENPP2, OTUB1, FLT3, ZEB1, LPCAT3, CA9, CBS, CDKN1A, MAPK3, LONP1, NFS1, SQSTM1, PANX1, YY1AP1, TF, CHMP5, CAV1, STAT3, SESN2, FH, ACSL4, BMAL1, IREB2, SOCS1, ATP5MC3, AKR1C2, SLC7A11, MYB, FANCD2, PML, ACSF2, ABCC1, CDKN2A, ATF4, PROM2, PHKG2, CHAC1, LAMP2

Column: 12672_2024_1032_MOESM2_ESM.docx-2-Gene; 12672_2024_1032_MOESM2_ESM.docx-4-GeneID; 12672_2024_1032_MOESM2_ESM.docx-4-Gene
Genes (8): VDAC2, GLS2, FADS2, PANX1, CDKN1A, PHKG2, ACSL3, HSF1

Column: 12672_2024_1032_MOESM2_ESM.docx-3-Gene
Genes (119): PHKG2, MAPK3, IDH1, AKR1C3, NF2, PRDX6, PGD, MYB, SLC40A1, DPP4, CBS, TLR4, FADS2, PANX1, TF, CAV1, KEAP1, ACSF2, CHAC1, HILPDA, NCOA4, CA9, TMBIM4, SQSTM1, PRKAA2, ALOXE3, MIOX, SLC1A5, ATG5, HMOX1, ALOX15, FTH1, PIK3CA, SLC3A2, SCD, LPCAT3, NFE2L2, ATP5MC3, ABCC1, GLS2, ISCU, HSPB1, ALOX12, ULK2, CISD1, TP53, CARS1, TFRC, NFS1, EGLN2, CS, MAPK9, ALOX5, GPX4, GCLC, PEBP1, ULK1, ALOX15B, ALOX12B, CISD2, GOT1, AKR1C2, BMAL1, FH, STAT3, ACVR1B, HSF1, RPL8, NOX4, BID, CDKN2A, PROM2, ZFP36, ATG7, AKR1C1, SLC7A11, NQO1, AIFM2, MTDH, RB1, G6PD, SCP2, BRD4, BECN1, ENPP2, BACH1, VDAC2, YY1AP1, SRC, TP63, CDKN1A, CD44, FLT3, LAMP2, ZEB1, ANO6, CDO1, TFR2, ELAVL1, EGFR, ACSL3, ATG13, EMC2, IFNG, PRKAA1, TNFAIP3, HIF1A, MTOR, EPAS1, ATG3, SLC38A1, ATF3, HELLS, ACSL4, OTUB1, LONP1, HSPA5, TAFAZZIN, FANCD2
